Source: Rummagene, which extracts columns of genes from supplementary tables. Genes are given as human symbols even where the study used another organism, and not in the table's order.

Genes (98): ABCB1 ADGRG1 ADRB2 AHNAK APMAP ARHGEF3 ARL4C ASCL2 ATP2B4 AUTS2 BHLHE40 C12orf75 CCL5 CCND2 CCND3 CD160 CD300A CD96 CD99 CLIC3 CMKLR1 COLQ CST7 CTSW CX3CR1 DDIT4 DUSP2 EFHD2 EVL F2R FEZ1 FGFBP2 GABARAPL1 GFI1 GIMAP4 GNLY GPR68 GZMB GZMH HAVCR2 HCST HENMT1 HOPX ID2 IFITM1 IL18R1 IL18RAP IL2RB ITGAL ITGAM KIR2DL1 KIR2DL3 KIR2DL4 KIR3DL1 KLRC1 KLRD1 KLRF1 LAIR2 LITAF METRNL MYOM2 NCALD NCAM1 NCR3 NHERF1 NKG7 OSBPL5 PDGFD PDGFRB PDZD4 PIP4K2A PLAAT3 PLAAT4 PLEK PLEKHF1 PLEKHG3 PPP2R2B PRF1 PRR5L PRSS23 PTGDR PTPN4 PYHIN1 RAC2 RHOC RUNX3 S100A4 S1PR5 SH2D1B SKAP1 SPOCK2 SRGN STOM SYTL3 TPST2 TXK TYROBP ZNF683
Column: supp_gr.207704.116_Supplemental_Table_S5.xlsx-Human-NK
Caption: Supplemental Material

Genes (100): ABCB1 ADGRG1 ADRB2 AHNAK APMAP ARHGEF3 ARL4C ASCL2 ATP2B4 AUTS2 BHLHE40 C12orf75 CCL5 CCND2 CCND3 CD160 CD300A CD96 CD99 CLIC3 CMKLR1 COLQ CST7 CTSW CX3CR1 DDIT4 DUSP2 EFHD2 EVL F2R FEZ1 FGFBP2 GABARAPL1 GFI1 GIMAP4 GNLY GPR68 GZMB GZMH HAVCR2 HCST HENMT1 HOPX ID2 IFITM1 IL18R1 IL18RAP IL2RB ITGAL ITGAM KIR2DL1 KIR2DL3 KIR2DL4 KIR3DL1 KLRC1 KLRC3 KLRC4-KLRK1 KLRD1 KLRF1 LAIR2 LITAF METRNL MYOM2 NCALD NCAM1 NCR3 NHERF1 NKG7 OSBPL5 PDGFD PDGFRB PDZD4 PIP4K2A PLAAT3 PLAAT4 PLEK PLEKHF1 PLEKHG3 PPP2R2B PRF1 PRR5L PRSS23 PTGDR PTPN4 PYHIN1 RAC2 RHOC RUNX3 S100A4 S1PR5 SH2D1B SKAP1 SPOCK2 SRGN STOM SYTL3 TPST2 TXK TYROBP ZNF683
Column: supp_gr.207704.116_Supplemental_Table_S5.xlsx-Human-Unnamed_1
Caption: Supplemental Material

Genes (99): ADTRP ANKRD55 AQP3 AXIN2 BAG3 BICDL1 CAMK4 CASP6 CD248 CD28 CD3E CD40LG CD5 CD8B CDR2 CELA1 CHN1 CISH CRIP2 CTLA4 DPP4 DRC2 DSC1 DUSP16 DUSP4 EDAR EEIG1 ELOVL4 EPHA1 EPHX2 EPPK1 FAM171A1 FAM241B FBLN5 FBLN7 FBXL16 FHIT GATA3 GIMAP1 GPR171 GSTM3 HAPLN3 HKDC1 HPCAL4 ICOS IGFBP3 IL23A IL6ST ISM1 LAG3 LDLRAP1 LEF1 LGALS3BP LIMA1 LMTK3 LPAR6 MACROH2A2 MAF MAL MAN1C1 NPDC1 NSG1 OXNAD1 PDE3B PI16 PLCG1 PLEKHB1 PRKCA RBMS1 RCAN3 RETREG1 RGCC RGS1 RNF157 SATB1 SERINC5 SIRPG SLC16A10 SLFN5 SOX8 ST8SIA1 STMN3 SUSD4 TAPBPL TBC1D4 TCF7 TESPA1 THEMIS TIAM1 TJP3 TMEM204 TNFRSF25 TNFSF8 TRAT1 TSHZ2 TSPAN18 VIPR1 VSIG1 WNT7A
Column: supp_gr.207704.116_Supplemental_Table_S5.xlsx-Human-T-cell; supp_gr.207704.116_Supplemental_Table_S5.xlsx-Human-Unnamed_3
Caption: Supplemental Material

Genes (97): ADAM19 ADAM28 AFF3 AIM2 ALOX5 ARHGAP24 BACH2 BANK1 BASP1 BCL11A BIRC3 BLK BLNK BTK CD1C CD22 CD37 CD40 CD74 CD79A CD79B CD83 CDCA7L CDK14 CNTNAP2 COBLL1 COCH CR2 CXCR5 CYB561A3 DENND5B EAF2 EBF1 EZR FCER2 FCMR FCRL1 FCRL3 FCRL5 FCRLA GAPT GGA2 GNG7 GUCD1 HLA-DMA HLA-DMB HLA-DOA HLA-DPA1 HLA-DQA1 HLA-DRA HVCN1 IFNGR2 IL4R IRF8 ITM2C JCHAIN KCNG1 KMO LAMA5 LTB LY86 MEF2C NBEAL1 NT5E OSBPL10 PDLIM1 PLPP5 PNOC POU2AF1 POU2F2 PRICKLE1 RALGPS2 RASGRP3 RPL18A SAV1 SEL1L3 SIDT2 SLC9A7 SMIM14 SNX2 SPIB STAP1 STRBP SWAP70 TBC1D9 TCF4 TCL1A TLR10 TNFRSF13B TNFRSF13C TNFRSF17 TSPAN13 TSPAN3 TSPAN33 VPREB3 YBX3 ZCCHC7
Column: supp_gr.207704.116_Supplemental_Table_S5.xlsx-Human-B-cell
Caption: Supplemental Material

Genes (98): ADAM19 ADAM28 AFF3 AIM2 ALOX5 ARHGAP24 BACH2 BANK1 BASP1 BCL11A BIRC3 BLK BLNK BTK CD1C CD22 CD37 CD40 CD74 CD79A CD79B CD83 CDCA7L CDK14 CNTNAP2 COBLL1 COCH CR2 CXCR5 CYB561A3 DENND5B EAF2 EBF1 EZR FCER2 FCMR FCRL1 FCRL3 FCRL5 FCRLA GAPT GGA2 GNG7 GUCD1 HLA-DMA HLA-DMB HLA-DOA HLA-DPA1 HLA-DQA1 HLA-DRA HVCN1 IFNGR2 IL4R IRF8 ITM2C JCHAIN KCNG1 KMO LAMA5 LTB LY86 MEF2C NBEAL1 NT5E OSBPL10 PDLIM1 PLPP5 PNOC POU2AF1 POU2F2 PRICKLE1 RALGPS2 RASGRP3 RPL18A SAV1 SEL1L3 SIDT2 SLC9A7 SMIM14 SNX2 SPIB STAP1 STRBP SWAP70 TAP2 TBC1D9 TCF4 TCL1A TLR10 TNFRSF13B TNFRSF13C TNFRSF17 TSPAN13 TSPAN3 TSPAN33 VPREB3 YBX3 ZCCHC7
Column: supp_gr.207704.116_Supplemental_Table_S5.xlsx-Human-Unnamed_5
Caption: Supplemental Material

Genes (99): ACP3 ACSL1 ADGRE1 ALDH3B1 ARAP3 BPI BST1 CAMK1 CASP5 CCN3 CD14 CD300LB CD300LF CD302 CDC42EP2 CEACAM3 CHST15 CLEC12A CLEC4D CLEC7A CPPED1 CREB5 CRISPLD2 CSF2RA CSTA CYP27A1 DHRS9 DUSP6 DYSF F2RL1 F5 FFAR2 FOLR3 GPAT3 GPR162 HCK HK3 HSPA6 IER3 IGSF6 IL1B IL1R2 IL1RN IRAK3 KCNJ2 LIN7A LPAR1 LRRC25 LST1 LTBR MBOAT7 MCEMP1 MEFV MPZL2 MTARC1 NAMPT NFE2 NLRP12 NPL OLIG1 OLIG2 OSCAR PANX2 PFKFB4 PILRA PLAUR PLPPR2 PLXDC2 PSG11 PTAFR PTGS2 PYGL RBP7 RETN RNASE3 RNF24 RRAGD SERPINA1 SGK1 SIGLEC5 SIRPB1 SLC11A1 SLC31A2 SORT1 ST6GALNAC2 SULF2 TIMP2 TLR4 TLR5 TLR8 TMEM121B TNFAIP2 TNNT1 TREM1 UBTD1 VNN1 WDFY3 WLS ZNF467
Column: supp_gr.207704.116_Supplemental_Table_S5.xlsx-Human-Myeloid
Caption: Supplemental Material

Genes (96): ACP3 ACSL1 ADGRE1 ALDH3B1 ARAP3 BPI BST1 CAMK1 CASP5 CD14 CD300LB CD300LF CD302 CDC42EP2 CEACAM3 CHST15 CLEC12A CLEC4D CLEC7A CPPED1 CREB5 CRISPLD2 CSF2RA CSTA CYP27A1 DHRS9 DUSP6 DYSF F2RL1 F5 FFAR2 FOLR3 GPR162 HCK HK3 HSPA6 IER3 IGSF6 IL1B IL1R2 IL1RN IRAK3 KCNJ2 LIN7A LPAR1 LRRC25 LST1 LTBR MBOAT7 MCEMP1 MEFV MPZL2 MTARC1 NAMPT NFE2 NLRP12 NPL OLIG1 OLIG2 OSCAR PANX2 PFKFB4 PILRA PLAUR PLXDC2 PSG11 PTAFR PTGS2 PYGL RBP7 RETN RNASE3 RNF24 RRAGD SERPINA1 SGK1 SIGLEC5 SIRPB1 SLC11A1 SLC31A2 SORT1 ST6GALNAC2 SULF2 TIMP2 TLR4 TLR5 TLR8 TMEM121B TNFAIP2 TNNT1 TREM1 UBTD1 VNN1 WDFY3 WLS ZNF467
Column: supp_gr.207704.116_Supplemental_Table_S5.xlsx-Human-Unnamed_7
Caption: Supplemental Material

Paper: PMC5340972
